Paper: PMC4244205 (part 2 of 2)
Gene lists read by software from the paper's tables and supplementary files (Rummagene). Names were converted to human gene symbols, whatever the organism studied; row order is not kept.

Column: supp_E14-06-1038v1_mc-E14-06-1038-s07.xlsx-Sheet1-Gene_name
Caption: Supplemental Materials
Genes (39): CDK5R1 CDK2AP2 CDKN1B CCNG2 CCNB1 CCNT1 CDKN1C CDK2AP1 CCNA2 CCNH CDK4 CDKN2A CDK8 CDK2 CDK5R2 CDKN2D CDK5 TP53 CCND3 CDK9 RUNX1 CDKN2C CDK7 CCNF CCNB2 MYC CCNC CCND2 CCNE2 CCNT2 CCNE1 ETV6 CDKN1A CDK3 CDK6 CCNG1 CCND1 CDKN3 ZBTB17

Column: supp_E14-06-1038v1_mc-E14-06-1038-s06.xlsx-predicted_inter_table_txt-Gene
Caption: Supplemental Materials
Genes (553): EBNA1BP2 NFAT5 GSK3A RRM1 PRKAR2B IRF5 PAWR CTSO ROR1 DNAJB2 RACK1 TBCA SNX2 UBE2E1 NR2E3 USP9X MYB MBNL1 SNRPC CLN5 MEF2A CHAF1B PTP4A2 MSH2 BICD1 SSBP1 TACC1 EDRF1 FEZ1 MEIS2 SNRPA YBX3 ARVCF RALA ABCE1 UROD MANBA CDK3 DLD POU2F1 RPS2 MARCKSL1 COMT PDE4B BAZ1B PTPRN PLEKHM1 EEF1A1 ATG12 LTBP1 MAPKAPK5 AFF2 MDN1 TRIM33 HDAC5 ARID1A TNFRSF13B CREB3L2 HSPA8 MTREX ZNF500 NCKAP1 PWP1 GNS HMGB2 ARID3A ACIN1 E2F3 AMMECR1 RBBP8 SYNCRIP SLC34A1 CRYBA4 CXCL12 CREB1 FYB1 LRIG1 POLG AK2 MPI GRAP2 FAH VPS52 TFF3 RPS18 NKRF H2BC12 CDC23 ATP6V1G1 DDX17 MORF4L2 ARL2BP HLA-A SH3BGRL SEC61B BTF3 ENO1 SNRPB KCNJ4 KIF2A PTGES3 ST3GAL5 PDE6D TMEM11 PNO1 TAF12 SPEN PPIL2 COL6A1 RBL2 PAX8 IGF2BP3 DDX51 MAD2L1 RPL37A SCAP CHEK2 CD180 INPP5D AP2A2 RAC1 MYO9B GADD45A BCLAF1 CCNB1 MORC2 IVNS1ABP TEP1 ATF4 WEE1 FOS BTAF1 POU4F1 THEMIS2 ILF2 STAT1 RPS4X SMC3 TMED9 HUWE1 IGFBP7 ATP2A2 MIA2 LPO SELENOW DEGS1 PLK4 BRCA1 OGT BCL2 DNMBP COX5B RAN CALD1 ITGAV UMPS RPLP1 IRAK1 GAS1 RBMX DICER1 LRPPRC MLXIP NISCH RTCA GNG12 ZNF33B CIT SFPQ FUBP1 PSMA6 RRAGA H2BC21 PCNX2 SSTR5 RELA MYL6 GUCA1A ZNF143 TBC1D9 ARHGAP12 BDH1 ZNF638 ALOX12 FAS SLC4A3 RPL6 EPM2A SHH GNRH2 REEP5 PTGER3 PLCG2 ROCK1 XPO6 NCBP2 NR2F6 ATF2 GRK5 MAP3K14 AZIN1 SNX19 RIMS2 IARS1 PFKP PCCB TGIF2 CHD9 RFC3 COPS5 CTSB MBD3 SYNE1 PWP2 PDE4DIP THBS2 RANBP9 SOD1 NRIP1 TOMM70 SMAD7 CACYBP PSMA4 ACTG1 ALDOA EP400 NUP153 MTX2 NPM3 MIEF1 DST HADH CSF2RB NSDHL SMURF2 TPST2 ETF1 ATF3 IGFBP2 PRPS2 LBP YWHAH DOCK2 TMEM63A PMP22 PSEN2 TYK2 TBL1X RPL9 ATP9A RASGRP3 HSP90AB1 GCLC QKI PIK3CG RASGRF1 DDX3X PRP4K SNRPA1 MXI1 FKBP4 HINT1 TFEC MAN2A1 SLC1A4 CACNA1C XPOT CSNK1D DENND2B RPL27A AVPR1B PSMA3 LMNB2 AKAP1 FOSL2 PSMD14 SIM2 SKAP2 UGP2 CENPC PITPNA CCNC B3GALT4 NUP155 RPLP2 NIPSNAP1 GMDS GRIN1 SPTLC1 RGS3 PLAGL1 DNASE1 TNFAIP8 GFRA3 CACNA2D2 PPP1R8 CUL5 BID NIPBL CALM1 MYBPC1 TANK SMTN USP14 JUN RPL30 NUP205 HERPUD1 MDH1 CAPN15 SLC2A1 LBR RPL32 RPS6 DNAJC7 PALLD ACOT7 PARP1 TRAP1 BLNK ACTR3 HPS1 TAF1 PCBP3 FCHSD2 CDC25B KCTD12 CCL25 ITPKB SULT4A1 RARRES2 VEGFA MAPRE3 HDDC2 ARTN SNUPN CST7 MPO HMOX1 VCAM1 TOMM40 NOLC1 PMM2 GLMN CDC7 STUM RPIA GJB5 RPL35 ENPP2 MAPKBP1 CABIN1 SMNDC1 TLE4 KCNN3 IKBKG HMGN4 USP1 LAPTM5 ESR1 RUNX1 PDIA6 CYP1B1 NCK1 NDUFS4 HES1 NLRP1 MKRN1 UTP18 TOMM20 E2F4 INHBB EXOSC2 PLOD2 ZMYND8 CROCC PNRC1 POFUT2 TRAF2 CETN3 FHL1 NR2F2 LMNB1 H2BC5 FEN1 CNP CCNT2 TSR1 WWTR1 ALDH3A1 UBL3 CD53 CDC42EP4 SHMT1 FASLG CDK6 ZZZ3 POU2F3 APRT JARID2 SDHC AP1G2 PSMB1 TSC22D3 NCKIPSD APP ATP5PF WNT2B IGFBP3 PRDX4 ITGB3BP GABARAP PKN2 TRIM29 TTC28 UNC119 OGA APPBP2 ZBTB18 CREBBP PRPS1 KIF2C CCN2 TNFAIP2 GINS1 DYNLL1 LYST IFNAR1 SNN STAU2 RPL23 SLC25A5 ADCY7 SDC3 PRSS23 H2BC11 PTPA BIN1 PLS3 NECTIN2 GNAS TSPAN5 OPA1 RPE GUCA1B MTHFD2 SH3BP1 BCAR3 HK2 MKI67 USP10 MEF2C PARP2 CBR1 TMEM187 TBX19 CYP2C19 RPL3 RPL29 DHCR24 CADM4 SLIT2 SSR1 CENPE PSMD1 C9 BLM TBL2 UCKL1 CPZ SAP30 CD200 API5 OAT BBC3 DUSP1 HSBP1 AGPS PLCL2 RBBP4 ASB1 AFAP1 TLE3 GPR137B RCC1 SUMO1 MFNG SP2 MTF2 RALGPS1 MAP2K5 RPS6KA1 DCLRE1A MAT2A BRD2 PPM1G HTR1B IL3RA SLC16A1 DRG1 DHX15 GART ARMCX2 PLTP CUL1 LSM3 ICAM3 FGFR4 FAM53B JAK3 RHEB STMN1 HEXIM1 IGF1R ELAVL2 UBE2V2 KIF11 LILRA4 KCTD7 COL15A1 ZC3HAV1 SLC25A6 MICAL3 RERE YTHDC2 RANBP3 ELOVL5 RHOH IFNGR1 MORC3 SULT2B1 RAPGEF1 RREB1 C5orf15 ACTL8 ZHX2 HTATSF1 RPL5 RPS11 SLC7A1 ZFP36L1 CD83 PSMA5 PSMB7 MARF1 SQSTM1 HLA-G H3-3B MACROH2A1 RPS6KA5 NUP93 MADD CD81

Column: supp_E14-06-1038v1_mc-E14-06-1038-s10.xlsx-Sheet1-Gene1
Caption: Supplemental Materials
Genes (55): RNPS1 EIF4B TPR SEH1L EIF4G2 NUP85 NUP37 THOC1 NUP93 NUP98 EIF2B3 EIF3I EIF1B POP4 CLNS1A SUMO1 NUP205 NUP62 GEMIN6 EIF2B2 EIF4A3 EIF4A1 KPNB1 NUP210 SENP2 NUP153 NUP43 EIF2B1 NUP107 SRRM1 NUP214 GEMIN4 NUP133 EIF5 SNUPN EIF2S2 EIF2S1 NUP58 EIF3F NCBP2 RAE1 NUP42 MAGOH EIF2B4 RBM8A NUP155 PABPC3 NCBP1 AAAS NXF1 POM121 NUP50 EEF1A1 EIF3H RPP38

Column: supp_E14-06-1038v1_mc-E14-06-1038-s10.xlsx-Sheet1-Gene2
Caption: Supplemental Materials
Genes (56): NUP133 NXF1 UPF3B RPP40 NUP43 EIF4G2 EIF4B RAN RPP38 EIF3J NUP62 SUMO1 EIF5 NUP93 NUP54 NUP85 NUP107 SRRM1 THOC2 EIF2B3 RAE1 KPNB1 NUP37 SEC13 EIF2S1 RNPS1 EIF2B4 NUP50 NCBP2 GEMIN6 SNUPN NUP98 UPF1 NUP214 NUP210 EIF2S2 SENP2 STRAP RBM8A NUP42 THOC1 NCBP1 XPO1 TGS1 SEH1L NUP205 UPF3A NUP153 XPOT RPP14 EIF4A3 GEMIN4 UPF2 PRMT5 POM121 NUP58

Column: supp_E14-06-1038v1_mc-E14-06-1038-s04.xlsx-Sheet1-Gene1
Caption: Supplemental Materials
Genes (632): METTL1 NR3C2 EWSR1 IDH3A USP11 SMAD2 IRF6 BTK UBC IRF8 PER1 SMARCA4 GTF2E1 APP TNFRSF1A PRDM2 GLI1 VAMP1 GART LCK ANAPC5 ACTL6A CANX BLM BAX SHMT2 HDAC1 IRF4 TAF2 ATF6 CCND1 PSMD10 VAMP3 CDC25A PTPRF TRIM37 RUNX1T1 AURKA FLT1 ZNF148 EIF5A EPRS1 PPP1CB RAPGEF1 TLN1 ATR ABL1 TP53BP2 SHC1 TCF3 DGKD ELK1 TRADD GATA1 CSE1L NR4A2 CAPZA2 TBX1 TOP1 CD7 RGS19 MTMR6 ARHGDIA DDX17 SRPK1 BCL3 POLR2B GLB1 JAG1 HBEGF BCAR3 RAF1 AP2S1 TOMM40 EPS15 TUBG1 HSPB1 PKD2 STAT6 SF1 FOSL1 PLCG1 CTBP1 BUB1 MCM2 TSG101 LCP2 CDC34 NFE2L2 PAK2 NFKBIA PLCG2 CXCR3 HSPA5 ZFP36L1 ITGA5 RBPJ RUNX1 GPC1 SMAD1 AANAT RPS6KA4 MAP3K5 TSNAX PHF1 TFE3 PSMD1 CUL5 ACKR1 FLI1 SF3B4 CPNE1 MAP4K4 GNAQ NR4A1 CASP10 NFATC3 IRF1 CDK3 NCOR2 ARL3 ATP5F1A ELOC NDRG1 RNPS1 FOXJ2 COPB2 GTF3A GYS1 PRKDC ORC2 FKBP1A SLC3A2 MAP4K1 ZWINT TCF12 ELF1 PTPN6 ESR2 CCNB1 CXCL8 ARAF SFN ELK3 SUMO1 RHOB ZNF207 HRAS ITPR1 MZF1 TFCP2 SP3 DDX1 AKT1 IL4R H2BC14 NR2F1 NMI CDK4 DARS1 ARHGDIB PEX19 PURA PDE6D SP2 TNFRSF4 MEF2A SNAP23 ITK MAFF PRKACA SPTA1 HDAC2 DECR1 IRF7 ARHGEF6 RPS6KA5 DOCK2 BCL6 PIK3CG PLK3 TAOK2 TSC2 TUBA1A UBE2B SPTBN1 FOXM1 MCM6 ITSN1 CENPB ATP2B4 NBN RPS11 PRMT2 GNAI3 STAT4 FOXD1 RPS8 REL CSNK2B SNRPA1 STAT5A MAP2K4 KSR1 EGR2 ZNRD2 FEN1 FCER1G AARS1 RANBP9 CALM1 ATF3 ATF1 RBM8A BPTF COPS2 CD19 B4GALT1 NFYB CRX H2BC15 TNFRSF10D ATP6V1C1 MAPK14 STAMBP EIF4A3 POP4 TRAF1 ETS2 RDX BRAF GABPA MTMR1 LMNB1 CD79A SSRP1 DAB2 UPF1 TP53 FCGR2B NFATC4 JUND HDAC6 GRAP2 PSEN1 AHCY CDC42 PPIA SNRPG CD38 CAPN1 ZFYVE16 MYC CACNA1B SCAP TUBA3C SRCAP ARID5B GNA15 MAPK11 PSMA3 UQCRC2 HMGA1 RBL2 STAT1 TOP2B RIPK1 MAP4K5 ERCC4 POU4F1 SRP54 NFX1 PRNP PRKCG HIF1A PRKCD GZMM CSK RFC4 JAK2 ELF4 POU2F2 SUPT5H TARDBP DNM2 FOSB PRKAA1 DLAT ATF5 VPS72 RPP38 IRF3 UCHL1 EGR1 SOX4 MKNK1 NSF CRKL MSX1 DHFR TAF4 NUP98 MKI67 NUP153 SMAD7 CSNK1E AHR MAGOH E2F4 CIITA PPAT AP1B1 SOX5 PPID CRY2 UBE2N BUD31 ID1 IKBKB SOS1 GTF2B CETN2 ESRRA EEF2 ARID4A DNAJA1 MAPT CASP3 EIF5 U2AF1 CTTN TGIF1 CCT6A SF3B3 CAMLG HSPA1A NCOA4 EMD GSK3A RASA1 CAMK2G EGR3 MAP3K4 HSPD1 ELL ERBB2 CTPS1 DNAJB1 CCR1 MYB RELB SNRPB BRCA1 NFKB1 NEK4 JAK1 AKAP1 ENO1 ERH GRB2 PAX5 DRAP1 CDC20 PSMA6 TXN E2F1 DAPK1 HOXD13 NR1H3 FES RB1 SNAPC5 ZBTB17 TAF5 MUC1 STXBP3 RGS2 AP1G1 CASK JUN CITED2 MCM3 HES1 TFRC JAG2 RECQL4 IFNAR1 DMD TUBB2A GCH1 BTG1 ELOB PRKAR2A CREB1 POLE2 ING1 CSNK2A1 RPL6 DPT PIK3CD RXRA CREBL2 TNPO1 LMO2 RFX5 SMAD4 HK3 PPP3CB HSF2 RAB6A CREBBP NFIC ZBTB7A AIF1 TOP2A PTPN11 MAPK10 ROCK1 GATA2 LYST CEBPD DCTN1 DHX9 FBLN2 ZNF133 CDKN3 PRKCI CDK7 BUB1B TNF NFKBIE COPB1 CSNK1D RAB1A IKZF1 BRD8 PLD2 EP300 CEBPG POU2F1 SFPQ OAZ1 GATAD1 MAP3K10 PAK1 ELP1 CNP STAT2 CBFB RPLP2 VDAC3 CDC25B CALCOCO2 DDX3X ATF2 MPP3 TLR2 MAZ ATF4 TLE5 MAPK9 TOMM20 CCNA2 RPN2 EPOR COL2A1 SRF ACTB NR3C1 TLE2 MCL1 ADD1 TNFAIP3 RUNX3 UBB YES1 ARHGAP1 VAMP8 NF1 HDAC9 NXF1 SNRPE COPS5 CTNNB1 EIF1 CD4 MAP3K11 ATIC NCBP1 CRIP2 KIF11 SMNDC1 ALDOA MAPK8 TCF7 CLTC IRF2 NFYA BRCA2 FOS TSC22D3 USP7 HSPA8 FGR BACH1 INPP5D DRD2 CBFA2T3 CASP8 MAP3K7 TAF1 MAPKAPK3 SPAG5 PIK3R3 PTK2B S100A2 PRPSAP1 PARP1 MEF2C PITX1 DISC1 PTTG1 CRYAA ATP6V1A PCNA CD3D CKS2 COPS3 RHOG H1-4 EEF1G CBLB TTK STAT5B GATA3 ILK FGFR1 MCM7 SQSTM1 PBX3 POLE3 MBTPS1 CDC25C CDKN1A NFKB2 SH3GL1 CREM TRAF2 ID3 RAD1 MAPKAPK2 ESR1 COPS8 GAPDH MEF2D ARF6 DOK1 SUPT6H PPARA YY1 HOXD4 HCLS1 CTDP1 IRF5 ICAM1 APBB1 DGKA RAB27A ERF MNAT1 ABCB1 CEBPA NR2F2 SLBP HSP90AA1 CRY1 MAPRE2 ITGB5 SMAD3 NCOA1 STX7 RALA CTF1 E2F5 CACNA1C RAD17 XRCC6 MAPK1 THY1 MYOG EIF2S1 SERPINE1 CDX2 STK17B NEDD8 MAP2K1 RPS3A TFAM SOCS1 TIAL1 IL6 DYRK1B HSPA9 MS4A1 STAT3 RAC1 RELA GRK2 HSD17B4 FOXK2 TACC1 CTSB RARA MAP3K8 CEBPB RPS6KA1 NRF1 HCRTR2 ZFP36 NR4A3 NCF2 NR1H2 FOSL2 MEN1 ACTA1 KMT2A JUNB TCP1 TFDP1 FNTA ARNT SP1

Column: supp_E14-06-1038v1_mc-E14-06-1038-s04.xlsx-Sheet1-Gene2
Caption: Supplemental Materials
Genes (1645): CNTNAP2 CFDP1 VDAC1 NEK4 MXRA7 EIF5A UBC DYRK1A UPF3A SLC39A14 GTF2E2 EFNA3 ASIC3 CCT7 NFYB WASF3 ID3 DDX1 DPYD ATF6 EP300 COPS6 COL6A2 MMUT PSMB7 RAB30 MTREX SCP2 OIP5 KCTD20 GZMM TICAM1 MUC3B TTK SHC1 SYT5 MAPRE1 YWHAZ TRIP13 PSMB3 ARC VAMP8 TPM3 RB1 ADAR LRRC23 BTG3 TBL2 RABGGTB CDK8 RRBP1 TGFB1 BTN3A1 STK17B PCLAF MCM6 CALCOCO2 GNS EID1 MAP3K10 NXF1 CELSR1 MAP3K9 NDUFA6 DYNC1LI2 GIPR PIK3R1 HSP90AA1 SMARCA4 NCK2 ZSCAN26 JADE2 COPB1 ERBB2 LILRA3 CSTF1 IRF6 UBE2M ACACB IRF3 MPZ NAGLU ATP8A2 CCNA2 ST13 TRIM29 PLOD2 COL3A1 MCM2 TYRO3 LSM6 TRRAP HSP90AB1 YES1 PRDX3 DUSP8 MTMR6 PAFAH1B3 FH MAGEA4 GLT8D1 VEGFA JUND MXI1 ADAM10 GLIPR1 TOP1 RPL8 RPL30 FZR1 RUVBL2 DCK UBAP2L DTYMK ICMT ATP6V0B ZNF143 SOS1 ZNF510 CD8A PLOD1 KIFAP3 CHD8 GSK3B CDKN3 CD14 BICRAL CREM AKAP1 GTPBP1 RPS15A TDG GAB2 PLAU PLD3 TRAF1 CACNA1C HSPA9 SS18L1 E2F5 MAP2K1 ARF5 RFC5 SELL UQCRC1 EIF4A3 ACHE BRF1 MUC1 HLA-DOB NCAPD2 BLMH ZFP36 MAFF ETV2 PHF2 HPGD ETFA PLS1 WAPL ID1 CAD KRT10 IKBKG SYN1 SMAD7 CD3D POLA1 CDK7 S100A8 RBM4B GRM4 NASP UGP2 DCP2 ARHGAP25 CIC UMPS MX2 PSD RAC2 PSMD12 DPH2 SNAPC5 IRF1 PRKD2 ARHGDIA CSNK1D NUP133 TRIM66 SUSD6 U2AF1 WWP1 NCOA4 ADAM8 ASAH1 EDA AGPAT2 PAX6 NREP RNF13 COIL TSC22D3 KIF14 ERH DAPK1 SCAP PDCD11 C1QB RPS3A MRE11 ZKSCAN4 NME1 KIFC3 ZBTB24 HDAC6 ARL1 EPS15 DYNC1I2 MAN2B2 BCL11A SNRK PRSS22 IRF2 TRIP12 HOXD13 MAPK9 SREK1 RPS6KA1 RDX MME MDC1 AMT GRAP2 HSPB1 ABCB4 MOAP1 IARS2 CHD3 MSH6 CIAPIN1 MBD3 ARFIP2 AKR7A2 STX7 KRAS AKAP13 VAPB SAC3D1 CD74 MTR ELL2 ZFYVE26 OBSL1 AKAP11 SERPINA1 TMEM106C LMO4 TXNRD1 CNBP PNO1 TMEM63A LIPA ALAD MPHOSPH6 PER2 BET1 NDRG1 PDGFRB RRP12 ANAPC10 SMARCD1 ECH1 CD44 RPS11 OS9 TFE3 SLC3A2 RPS3 TP53BP2 LY75 DSTN TNN GYPB NR1D2 ARHGEF6 HSBP1 EMC2 CBX1 MXRA5 TIMELESS MAPK8IP3 UBE2V2 MCM3 HDAC1 JUNB SFPQ SPAG5 ABCC9 PAK1 PIGF CCL19 GNRH2 ATP6AP1 TSLIG3A GAMT NXT2 UBE2C MRPL3 TPD52 IDH3B SF3B3 TEX30 MCF2L RAD23B SF3A3 HOXD4 DCAF1 CETN2 NSF CD302 MTF1 LTA ITSN2 ATP5PD PECAM1 VPS13D ARHGAP5 PPM1B ATF3 H2BC14 FTO MYB DNPEP PINK1 SLC20A1 BCS1L PRPH BCL2 FARSA PAPSS1 GRB2 TSN HSF4 TIMP2 PRG2 PRKAR2A HCLS1 SZT2 PIM1 RBM3 CTDP1 PPP1R15A ICAM1 NAT1 STK10 RAC1 CSNK1E POU2F1 S100A10 ARPC5 SPRY2 TRAF2 CASP10 ETF1 NUP153 IQGAP2 IBTK HERPUD1 DOK2 CCND1 ATP6V1F SNRPG SLC34A1 SNRPA1 DNAJB1 ADRM1 TGM2 OPLAH CTPS1 ZNF148 GDI2 PKM ATP6V0C RPS6 RHEB IFI44 PNRC1 CTRC GAS1 ASF1A CLDN9 CCL7 CD83 RPS6KA4 UBE2J1 CR2 BID ANAPC5 DGKD MDH1 SLC16A3 CCT6A OAS1 PTPRC XPA IFI16 CTSG IFIT1 PAX7 CYP3A5 LAMC1 HPCAL1 KARS1 RUNX1 ECE1 CCT8 CNIH1 ZBTB22 NCR3 NPM1 IGSF9B GCDH TNFRSF10B PMF1 CXCL12 FOSB SLC25A17 STX6 RAD17 NIPSNAP2 ZFR PPT1 TUBB4B RPS8 MAD2L1 STOML2 COPS5 BAX SULT2B1 AHR NFRKB TRIB1 SKP2 RFC3 RHOG EED KRT33A PRUNE1 GOLGA1 ACTN1 ATP2A2 PURA CROCC FNTB UBFD1 ORC2 RGS2 NDUFV1 ZNF337 RMND5B DUSP10 ANXA1 TCN2 TEX261 CXCL11 NR2E3 CPOX TNPO1 ATM ARHGAP35 TAF11 CYP4B1 PPP2CA ALDH5A1 VPS13A ADSL CCR1 STAT5B VASP SAP18 SNAP23 OAZ1 RBBP4 ENG PRKCD NFKBIA EFCAB14 FASLG BBS9 VAPA AIF1 AP1S2 CHEK2 ACSL1 IL1B HPRT1 SMAD4 CCNB1 TPI1 NINJ1 KLK13 SERINC3 OPRL1 NFKB2 MAPK8IP2 CEP135 RXRA DAP3 NRDC AP1G1 PGD DDX17 HMGA1 MAT1A MEN1 RSU1 NAGPA RRM1 NAPA NCOA3 CREG1 RAE1 ZNF189 OTUD3 CCL4 HRAS SRPK1 ATP6AP2 LEF1 SP100 SERPINE1 CDC16 PRPF8 TSC1 CDK4 RALGPS1 CD63 ERG28 PSMD14 DDHD2 LTBP2 GPA33 TLE5 SRCAP ARVCF PPAT CRX AP3D1 LNPEP CYP2D6 ERCC8 COMMD4 KRIT1 GABARAPL2 CCR7 TPST2 RND1 APBB1 SP110 USP8 PPP3CB KIF3A SELPLG TP53 DNAJB2 EGR2 ZNF136 GLRX NISCH RPLP2 KLF10 RPS6KB1 THBS2 ANAPC13 OGT KYNU EFNB1 HMGN1 HGS DDX21 ATAD2B DBF4 UGCG ACP5 TUB SMC2 SOD1 IFI35 UBE2D3 PTPRM LRPPRC PRNP UQCRC2 MGST2 EGR1 ILK BCL3 LGALS3BP PHF1 FOXM1 NSL1 PAX5 RELA PSEN1 SYNE2 DUSP2 FYN SH2D2A PLAUR CX3CL1 MSMO1 MICAL2 SRP9 SVIL LMTK2 IDH1 TAOK3 SMC1A MAGOH DPT ZPR1 AFG3L2 TIAM1 IL4R TSG101 NMI PDHB SLBP ITGA3 HAP1 YTHDC1 RCOR1 CBX7 TRAF4 EPOR CDC42EP4 SYNGR4 LCP2 DDB2 EPRS1 NCBP2 TM9SF1 CSK VAMP3 MAPK7 GABARAP MARCKSL1 BCAR3 SLC4A8 PTS PLPBP SGSH PFDN4 FOSL2 CLPTM1 SRPK3 KLF1 LARP7 NDUFS8 TRIOBP ADAMTSL2 RPN1 RPS5 CXCL2 ITGA6 AMD1 SEC23IP SERBP1 COL5A2 PDE6D SAG TNFAIP3 MRPS27 GALT GRSF1 TOB1 JAG1 LPO PPP1R8 CRIP2 YBX1 TAX1BP3 CALCOCO1 STAMBP RLIG1 ARL4C TNFRSF14 KMO PALLD JAK2 SYNCRIP RAN FUT1 XRCC5 SLC6A11 STAT6 DEPDC5 IRF8 PRDX2 ASCC3 PSMD6 ST6GAL1 CPNE3 ESR1 ALDH9A1 OR10H3 YWHAQ WNK1 RHOH GART LDLR SMARCC2 SLC25A4 ZNF207 SMARCA2 ETV3 TRAF3IP2 APOC1 PEBP1 EDRF1 CEBPB UNG POLR1C RPS6KB2 SLC25A36 GPD1L ARPC2 WBP1L DMPK GTF3C2 CNTRL PARP2 PKD1 CRYZ FADS1 COL19A1 TNFRSF4 RASGRP2 ITPR2 CACNG3 SLC25A11 TNFAIP2 RFC4 CLIC4 EEF1A1 CIITA LCP1 TUBB3 SH3BP5 C2 MAPK8 RIDA XAF1 PIAS1 DDAH2 TACC1 LY6G6C TSR1 MYO1C SARAF SLN RPS4X POLR2L CPNE6 NDEL1 TES CTNNB1 SRI PCBP3 DHPS EPHB6 ORC5 COX11 CDC42 VTI1B OGG1 JMJD6 TLK1 RBM38 REL RPS20 KLK3 BAG6 PPID MFAP1 OXSR1 CENPB MIEF1 ABCC5 NUPR1 PFKFB3 GPR3 ALMS1 GPX1 CDH15 IKBKB CBFA2T3 LCK ZFTRAF1 LAPTM5 ZBED1 SOD2 FEM1B C7 ARHGAP1 TSC22D1 MEF2C STX2 ADIPOR2 CYFIP2 RIT1 CYP27A1 RPS2 ODC1 AATF STRAP CAPRIN1 SLC22A6 DHFR KYAT1 POLD3 SCARB2 GADD45B FADD PLD2 CDX2 EEF1A2 UBE2B SMAD3 PIK3CB MDFIC AGGF1 HTRA1 IKZF1 SRF ACACA TMEM268 PLK3 PIN1 VAV2 COG5 PDK3 DMXL2 PTPN12 GCH1 TJP2 ARTN TGM5 TSPAN31 GNL1 PAICS CCT5 ARSL NUP205 AQP7 NCKIPSD EXTL2 DMWD MAPK10 KMT2A LMTK1 CLEC3B GABARAPL1 MRPS31 DYRK2 AASDHPPT C11orf58 EPB41L2 PSPC1 SF3B4 SRRM1 GALK2 PRKDC PSMD7 TOMM20 STK17A YBX3 SNRPE MED6 CBFB ATP1B3 ZFP36L1 ALPG PSMA4 DUSP1 TRAM2 TRA PTP4A2 SLC6A7 HS3ST1 EMP3 MASP2 HLA-G KCNA5 NFIC GLOD4 ZNRD2 UAP1 JRK CAMK2B CCL2 EIF1 RNPS1 TOR1A NUMA1 PMS1 CBX4 ATP5MF NPPA SLC29A1 GGA3 CCNB2 AHCTF1 REG1B PIK3C2B DAZAP2 XPO7 IER3 TBCC ATP6V1C1 POLD4 DNAJC4 CDIPT E2F1 CSTA BICD2 SHBG RHOD RNF126 IFRD1 GRIP2 PLEKHM2 NR4A1 DNAJB6 RAB5B TUBG1 HIPK1 CLASP2 JARID2 ST3GAL1 EZH1 NR2F2 PEX11B MSH2 CDC25A CAPZA2 GINS1 ELL IGFBP5 USP13 TCP1 DUSP3 CDK5 SELENOP SDHD PGM3 KIDINS220 SKIC8 GPR35 RXYLT1 OXCT1 TAP1 GNG5 SEC13 LARS2 SUCLA2 MC2R FNTA SLC18A3 PRF1 AZIN1 SLC25A1 DNAJC16 RARS1 JMJD1C USP11 LDAF1 UBE2L6 SNUPN GPR18 COPS2 CHST3 NAB2 PKN1 ATP6V0E1 PCNA TRIP10 BLNK OPA1 LAMA5 NF2 HBEGF BNIP2 SCAMP1 WIPF1 MTHFS BRD2 MAPT AIP LTK SPHK2 EXOSC2 TOP2A MAPK1 IARS1 CTSO MAP3K4 DHX9 CUL1 ARSA MMP11 CDC7 PRDX1 SOCS1 PTGER1 TGIF1 MNAT1 RPL3 RUVBL1 UBR2 TLN1 APOBEC3C STAT2 SEC23A SLC25A3 POP4 SMAD2 NME6 NPAT DPM1 CADM4 PIGR PLCG2 EXOSC7 PER1 ITGB5 HELZ AP1G2 ITSN1 BNIP1 UCP3 MCCC2 USP19 FTH1 CALD1 BCL2A1 PPP2R5C TBC1D5 RARA MPHOSPH9 GRK6 SSRP1 CD34 CPZ LDHB DLD BCLAF1 RPP40 HSPA1L RPIA NFKBIE RAMP2 POU2F2 TRIO WDR77 PAK2 KAT7 TKT PLK4 CX3CR1 SLC2A5 EBAG9 FGFR1 CIT NBN MYO1F CLCN6 WASF1 NCOA1 LIMS1 USF2 MLX INPP5D WEE1 RAB6A ASH2L BCL7B RAP1GAP GRAP GEMIN4 PPP1R2 TNFSF4 TAF6 EEF2 SYNPO HEXIM1 CTDSP2 NEUROD2 TYROBP SRC YPEL1 NDUFS1 PRPSAP1 ADCY7 PTPN11 AHCYL1 PEX3 POLE2 PRKAA1 CDC23 TWF1 B4GALT1 PDK1 PPARA SEC22B INSIG1 IVL ARID5A SAT1 AHSA1 IMPDH2 OSER1 RASA1 PCGF3 PTTG1 VAMP4 RPA3 SGPL1 NAP1L1 GTF2B CTSB PRIM1 APOE ROCK2 SPTBN1 PPIA ACTB SYK EIF2B5 U2AF2 SERPINB6 EEF1G ODF1 RALA ATXN10 ELK1 LIMK2 CARD10 SZRD1 NFKB1 GATAD1 GAPDH EMD WAS PGF STAT4 MEA1 PPP2R5A NCOR2 CD200 PRPSAP2 PRKACB RBM8A CTSC PFKM UBE2S PTP4A1 MINPP1 CNOT2 DYRK1B HLTF MAPK13 MEF2A ATOX1 EIF1B PSMD10 PSME2 TNC ALDOC FMO4 ADD2 GPR161 MAPKAPK3 AKR1B1 PRMT2 RHOB SF3A1 DIAPH2 UPF1 GTF2E1 HSPD1 TRIM37 CLK3 RFK PSMB2 KLHDC3 ESD GANAB TNFRSF13B MYOZ3 TAF15 EVI2B SFXN3 MAP4K4 MAP4K5 GSK3A GTF2H5 CAPN2 ATP6V1G1 TPX2 NUP98 CD4 PDCD6 RPS6KA3 PSMA5 POLR2D TRAF3IP3 RGS3 RPP14 H6PD NNMT LSM1 CLDN5 ZBTB20 HAT1 HDGF ALDH3A1 UBE2I TMF1 CTF1 SIVA1 PARP1 KLF6 SIAH2 BUB1B JUN FCER1G RTN4 CIRBP LBP ATP10B FTL SERINC5 UTP25 FCMR THY1 CHTOP FBXW11 SNRPD2 TOM1 TCF25 AMMECR1 ESS2 TBC1D9 ITGA4 CTSD LAMP2 MTMR9 SMARCC1 RPS29 LSM4 TRAP1 MACF1 CD8B AK2 NUP62 RBFOX2 STK39 XPO1 ELOC FCHO1 GIT2 MARF1 KLF11 TPMT MAP3K11 AARS1 NNT DDX10 HSD17B4 POU2AF1 VCAM1 ACADS CREBL2 CAMK2G EIF2B2 SNX2 SCCPDH POFUT2 CREB3L2 MTHFR KIF11 SFN TUBB GIPC1 MAP2K4 ACTR2 CYBB MTIF2 ACO1 PIK3CD PRPF4 PTPRA IDS EI24 RASSF1 ANP32B CUL2 IMP4 MEF2D TTLL3 SNRPC APC2 AFAP1 BATF RPA2 COPB2 STMN1 DUT YY1 TUBB2A TBC1D9B GET1 TMEM259 PTAFR DFFA MAPK14 MVP TMPRSS6 ABCD3 SMAD1 CUL4B TIMM17A WTAP RYBP FOSL1 CSPG4 LSM3 ZBTB17 ALAS2 TOPBP1 RALBP1 RPL19 HIBCH CBX5 PTPRF TFAM SCML2 TSPAN5 LMNA ARF6 PPM1A TAF4 TBX1 CAV1 LUM TESK2 VPS39 ATP1B2 ATP2B1 SLC4A3 TNFSF10 HLA-E ATP5F1C WNT4 NPC1 ZNF133 MADD PRKACA STX16 SLC35A1 FUCA1 ATIC TRIM38 CDKN1B ADRA1D ABCA6 EIF4A1 ITGAX ZMYND11 CANX CDK3 TARDBP FANCL TCF12 TUBA3D VPS26C PARK7 COX7A1 VCAN BTN3A2 STAT1 MAPKAPK2 ABO DAPK2 COL9A1 DAB2 ACTR3 SQSTM1 LHB NFKBIB TPM1 HDAC4 KHSRP GNAQ RECQL CAVIN1 COL16A1 SLC2A3 CADM3 EXOC3 MAPRE3 ACTL6A SUOX CDC25C SH3GL1 SP3 FURIN TOPORS SUMO1 GNA15 CCL22 FOS EBP MICU1 SLCO2B1 SULT4A1 IL16 RAB3GAP1 PNMT URI1 MTMR4 RAD54L EP400 PSMC3IP DHRS12 NR1H3 FEN1 C6orf62 UQCRB PRDM2 H2BC15 RBPMS TFF3 SQLE KLF4 ATP5ME CXCL8 MAPKAPK5 THUMPD1 HAX1 NEU1 EBNA1BP2 CRYAB SIGLEC7 CTBP1 WWOX CETN3 AKAP8L BAIAP3 HMGCR SNRPB ITGB1 AP2A2 RABEPK TUBGCP2 TUBA1A ARF4 CRY2 IRS2 TPGS2 ZBTB14 IL7R AURKA PTPN9 CSNK2A1 LFNG RAD1 MGAT5 CKS2 NRG2 UPF2 CD1C CSE1L LAPTM4A ACADM CREBBP UQCRFS1 NRIP1 TSPYL2 ULK1 LARP4 RNF11 CDKN1A AZU1 CD38 BCAM DISC1 TOB2 MYCBP CD69 ZWINT WDR7 POR TYMS BTK MTHFD1 CALU DARS1 SERPINF2 UPP1 RRAGD F8 RNF139 POMC ENTPD2 ANKRD46 FST ARID1A LAIR1 PIK3R3 ATP8B1 NCOA6 PIM2 RANBP9 GLB1 RALB DYNLL1 GOLGA2 PLEKHM1 SP1 ALDOA INSIG2 CAMKK2 SF1 TNF PRKCG RRM2 MTA1 LAGE3 BBC3 SLC7A5 SAR1A RPS6KA5 HSPA5 UBE2D2 CDKN2D CREB1 BRD8 COL6A1 CDC73 BAG2 ITGA2B RGL1 HNRNPDL UBE2L3 HSPA8 TMED1 CD79B CKAP5 KIF2A ATF4 GBP1 XPOT MYO1B TMEM97 SASH1 CCT3 TNFSF12 CDC20 PICK1 PSMB8 TBL1X CDV3 DUX1 JRKL UBE2D1 TOMM70 SAP30 RPS9 UBE2N ITGB3BP CACNB1 DNASE1 SLC13A2 PIK3R4 SS18 JAK1 AURKB GPX2 CSTF2 C1D GRIN1 AP1S1 CFB WDR62 STK38 VDAC3 AP3B1 NEK9 PSIP1 PLXNC1 MAP3K5 GTF2H1 G3BP1 RPGR PTGIR ANP32A CYP4A11 CNPPD1 MKNK1 IQGAP1 TRIP4 ABCB1 AIFM1 NDUFAF1 PTGES3 ISCA1 SND1 TTLL12 HADH TNFRSF10C CST3 TAF1C PSME1 CASK XPC PTK2B LTA4H CKAP4 TSPAN4 NECTIN1 ESR2 CD2AP STOM PSMD1 SMURF2 ARCN1 VAMP2 RNF103 TOMM40 SELENBP1 CAST NR4A2
